Paper: PMC10622508
Source: Rummagene, which extracts columns of genes from supplementary tables. Genes are given as human symbols even where the study used another organism, and not in the table's order.

Column: 41419_2023_6229_MOESM1_ESM.xlsx-CT_vs_ERK5i-Unnamed_1
Caption: apoptosis due to ERK5 inhibition, we performed RNA-sequencing of EC Ishikawa cells treated with JWG-07**1**  Supplementary Table 1
Genes (645): GDF15, P4HA3, NEK11, COL4A6, PLXNA4, BHMT, GBP5, SOCS1, TSPEAR, SLC48A1, NXPH3, RHBDL3, PCDHA11, IGFBP5, ACP3, TRIM43, SYNE1, DACT2, CASQ1, LPIN1, CCDC102B, H1-2, DNAI4, NCKAP5, PDZRN4, ACVR1C, MUC16, C1S, MARCHF3, PARP10, DNAJC22, C1R, FRK, SLC28A3, ACKR3, INPP5A, H2BC11, CFAP298-TCP10L, CAMKV, CARD9, ANKRD33B, ESR1, MSMO1, EFR3B, CALY, ZBBX, ANGPTL1, SLC51A, GOLGA8R, REEP6, KCNJ16, PHF11, SPAG17, GTF3C6, SNCB, VPS35L, CFAP210, CCDC40, PELI2, SSPN, NEFH, ANK1, BICDL1, ZNF837, AREG, HOMER3, SSTR2, PIK3C2G, CYP4X1, TMPRSS4, NYAP1, SLC13A4, LAMC3, BDH2, FOLH1, IFI44L, DNAI1, MALL, SYN1, ZDHHC1, PALMD, TSPAN19, FRMD4B, MMP2, MICA, MCRIP1, MYLIP, HNF4G, RHOBTB1, ZFP37, INSYN1, GPR75-ASB3, SLCO4A1, CD109, AGR3, IL17RE, ATP5MF-PTCD1, NUAK2, SLIT3, CASQ2, RALYL, DIRAS2, ETV7, GGT6, TCIM, ACTG2, CCL28, DNAH8, SERPINA5, HEG1, BTN3A2, VWA3A, KCNT2, KRTAP2-1, GRM4, COL1A2, NME5, SYT7, ADPRH, TNFSF12, C7orf57, SLC12A5, GPR37L1, STXBP1, CCDC187, CYSLTR1, C11orf96, CNN1, HES6, DNAAF11, NPPC, CYP4F2, SCARF1, ACTA2, POU2AF3, TNS4, NYAP2, CHRNA9, CD38, TLL2, SORBS1, GCNT2, LIMS2, NTF4, CFAP90, DNAH7, PDE3A, CFAP45, SERPINF1, RTN4RL2, ERFE, PRR15L, IQCN, FGFBP1, IYD, DNAH2, HES2, HMCN1, PLEKHA6, ADARB1, NPTX1, SVOPL, SLCO4C1, FGF11, SLC30A3, LEFTY2, UNC79, SAMD13, TMT1A, TEKT2, H2BC26, PRDM16, C9orf152, CFAP54, HMCN2, RAG1, KCNK2, MYO3B, SPX, FAM222A, CIMIP5, ETV4, PCDHGA11, KCNH3, KCNF1, NDP, ALPG, C3, CP, CCL5, MB, SLC47A2, COL14A1, TMEM158, TCP11L2, DYSF, SYTL3, WNT4, SAMD11, FASN, PCDHGA7, VGF, ERP27, EPAS1, CRACDL, SOSTDC1, USH1C, IL36RN, RHCG, TBX1, GPRC5A, TRPV6, TRIM43B, FADS1, PDE11A, ACSBG1, VILL, CDH18, PIP5K1B, IFIT1, FBP2, LRRTM4, ZDHHC11B, BCL2L14, JPH2, NRG1, NHS, CARD8, SLC38A8, SLC16A2, WNT11, DNAH3, SPATA17, ADAMTS19, LXN, DCDC1, ANKRD22, MYRF, IGSF1, GJA1, TPRG1, TMPRSS2, ELF5, IGFBP4, LAMA4, LRRC17, ANKRD65, COL3A1, GSAP, SYT9, PCDHA4, TICAM2, GBP1, SLC26A7, IDI1, SPEF1, TCL1B, BTN3A1, PI15, ACSS2, UGT3A1, C4orf54, OTOG, PMFBP1, ATL1, SCGB1D2, DEPTOR, CHST2, NAV1, ABCA12, TCAF2, DUSP6, SHD, BMF, LRRC43, MKX, COL21A1, GALNT5, CIMAP3, LDLR, FGFBP3, GPR50, GABRG1, OXGR1, GASK1B, MAFF, HPCAL4, SLC29A3, DDX60, KLHL29, TMC5, COXFA4L2, PCDHGC4, FXYD3, TM7SF2, NHLRC4, PALM3, TLR6, VWA5B2, LSS, LOC112267992, TCEA3, SCN2A, EDN2, PTPRC, ALDOC, DUSP4, CLXN, ACLY, CAPG, MYO1G, MUC5AC, SV2C, GPM6A, HOXD3, CFAP43, ZNF80, SH3TC2, SMIM10L2B, KDR, FRMD4A, HAP1, PPP4R4, DNAH5, FAM47E, ACSM3, NIPAL2, MICB, SCUBE2, PDE8B, CCR4, PTCH2, VCAN, RGS7BP, GLIPR1, CAPN6, CTNNA3, BSN, GABRG2, B3GNT8, CHGA, IRGM, P2RX7, PPFIA2, SLC5A1, NRP2, TMPRSS9, CRIPTO, OAZ3, CCDC160, PCOLCE, KLHL1, TFR2, FZD9, ATP12A, ARHGDIG, RET, PRLR, KRT5, SERPINE2, INSIG1, TSPOAP1, THSD7B, HBEGF, CEACAM20, TMEM273, IFITM1, LIPC, HPD, GLYATL3, BMP6, SPRY4, CILP, ASPRV1, CFAP221, IFI44, CAPSL, C1orf54, SCGB2A1, IRF7, DPYSL3, PRSS2, TINAGL1, HGD, TMEM53, STING1, ZDHHC15, SFRP5, GDF6, DNAH12, ANKRD62, SP110, TBC1D3I, PRR29, LRRK2, COL9A3, NEURL3, CFAP126, ABCC11, FGFR4, ARC, LRRC32, LHX9, SH3GL3, SDR16C5, CACNA1I, EFCC1, H3C2, KCNC2, NWD1, KCNQ1, SIAH3, CREB5, ANO2, FDPS, FAM133A, RAPGEF3, POU3F1, SEMA3D, FHAD1, HMGCS1, TWIST2, CDKN2B, RGS17, NKD2, ZMYND10, HYDIN, TMC8, PLEKHA4, SLC6A9, PNPLA3, KCNC3, CFAP47, CCDC9B, IP6K3, LEFTY1, EHF, TRPM6, OTUD7A, NEXN, SLITRK6, ABCA4, SH3GL2, GRIA2, PROM2, SULT2B1, AMPH, MAFA, TMEM232, AXL, CRYAA, HR, SPDYA, ENDOU, NOX4, TAFA2, PTCHD1, GGT1, ZNF573, FRMD5, MRGPRF, SLC6A16, ESRRB, GJB7, ENPP3, CT45A3, CCDC74A, ESRRG, MUC3A, PRUNE2, IL21R, WDFY4, TFPI2, MXRA5, GPR68, SMPD3, IFITM2, CBLN1, PGR, TMEM100, DHRS2, RNF175, PLXDC1, TGFB3, ADAMTS6, SULF1, AVPR1A, GALC, INHBB, SYTL5, ABCC6, AGR2, PADI3, PLA2G4F, GLT8D2, GABRP, SELENOP, CXXC4, SPNS2, AP3B2, FOLR1, SCN1A, CAPS, NALCN, ANPEP, LIX1, SLC15A2, CA14, MVD, SLC9A9, ANKRD36C, HELT, CYP39A1, PHEX, CDC42EP5, KCNS1, GRM1, MN1, PACRG, HOXD4, COX6B2, MRO, METTL24, KCNMA1, ARHGAP31, CLCNKB, TP63, CORO7-PAM16, DLL4, CDA, NGFR, MAL, H2BC21, SAMD9, CYP27C1, LGSN, FAR2, NFE2, CCDC178, GOLGA8O, ABCG1, CFAP74, STK31, EPSTI1, GBP3, JAM2, LMTK1, DSC3, ADGRD1, TNFSF10, GREM1, ADGRF1, IFIT2, MAT1A, NPTX2, AGMAT, RAMP1, GIPC3, BEND5, PLCB1, GDPD5, CSTA, TRPC3, DIRAS3, FXYD1, CRABP2, ENO2, LMO3, LDB3, DPYSL4, ANK2, PCDHB4, DEUP1, FYB2, RSPH4A, ABCD1, KCNIP3, ABCA1, UNC5C, TPPP, GPR141, TMOD1, TP53AIP1, SLC6A20, EPHA2, TBC1D3H, MYO1H, ACAT2, SLC7A3, POU3F2, H2AC11, RPL3L, RHBDL2, MICAL2, AZGP1, ZNF630, TEX14, HSD3B7, PAG1, PRKG2, TRIM73, TBXT, NCMAP, PPP1R1B, CEMIP, BHLHE40, OCEL1, EFHC2, GNA14, LTF, TMEM200A, NEK10, ARMC3, CA11, TDRD1, MYH15, SGCG, POF1B, SH3TC1, ADCY7, SLC2A12, IZUMO4, FMO5, KRTAP2-3, ATP1A2, LGR5, GJB6, SHLD1, H4C8, CCDC146, ANGPTL2, TENT5C, DCXR, TMPRSS3, MAB21L4, SMIM29, TRIM15, LIF, MAN1C1, TMPRSS13, PCP4L1, ZNF385C, AMOTL2, ZNF532, ARHGDIB
